Paper: PMC9492672 (part 31 of 35)
Gene lists read by software from the paper's tables and supplementary files (Rummagene). Names were converted to human gene symbols, whatever the organism studied; row order is not kept.

Column: 41467_2022_33140_MOESM5_ESM.xlsx-322320_3_data_set_6842449_rh6lh-NEU_PG_m14
Caption: segregation, we identified pathways that are differentially weighted in each microglia subtype using gene module**2**  Supplementary Data 2
Genes (302): AAMP, ABCB6, ABHD11, ABHD17A, ACAT2, ACYP1, ADGRV1, ADIRF, ADISSP, ADRA2C, AIFM1, AIFM2, AK1, AKAP12, AKAP19, ALDOC, ALKBH7, ANAPC11, ANAPC13, APOD, APOE, APOLD1, ARHGDIG, ARL6IP1, ASCL1, ATP5F1D, ATP5IF1, BCL3, BEX5, BUD31, C18orf21, C19orf81, C7orf25, CALCA, CAMK2N1, CAPNS1, CATSPERQ, CAVIN3, CCDC160, CCDC43, CCDC85B, CCNI, CCR10, CCT7, CD63, CEND1, CERS2, CFL1, CHCHD1, CHMP2B, CISD1, CISD3, CITED2, COA3, COPRS, COX7B, COX8A, CPO, CREB3, CSNK2B, CST3, CUTA, CYC1, DCTN3, DCXR, DDAH2, DDB1, DIRAS1, DLL3, DPEP2, DYNLL2, ECHS1, EFHC1, EIF1, EIF1B, EIF5A2, EMC6, EML3, EML4, ERAS, ETFB, EXOSC4, F12, FABP5, FAM167A, FAM181B, FAU, FBXL22, FCHO1, FIBP, FKBP2, FRG1, FTL, GADD45GIP1, GBP1, GBP4, GEMIN6, GNGT2, GNL1, GNMT, GPATCH11, GPR37L1, GSTM3, GTF2H5, GTF3C6, H2AC25, HAGH, HCFC1R1, HDDC3, HDHD2, HES1, HINT2, HMGB2, HMOX2, HNRNPA0, HPCAL1, HSBP1, HSD17B1, HSD17B8, ID4, IDH3G, IFI27L2, IFI6, IL2RB, IMPDH2, ISOC2, JMJD4, KEAP1, KGD4, KIAA1143, LAGE3, LAMTOR2, LCAT, LCMT1, LIPT2, LY6E, MAMSTR, MAP1LC3A, MAP9, MATCAP1, MDH2, MEA1, MESP2, METRNL, MICOS13, MOSPD3, MPC2, MRPL11, MRPL14, MRPL17, MRPL24, MRPL32, MRPL33, MRPL53, MRPS21, MRPS34, MTRFR, NACAD, NCOR2, NDUFA2, NDUFB11, NDUFC1, NDUFS5, NDUFS6, NEU4, NICOL1, NIFK, NKX2-2, NQO1, NTHL1, NUDT2, NUPR2, OARD1, OAZ1, OST4, OXLD1, PAFAH1B3, PCED1A, PCP4, PEX39, PFN1, PGBDF, PGLS, PGM1, PHPT1, PIGBOS1, POLR1G, POLR2F, POP7, PPP2R1A, PRDX1, PRDX2, PRDX6, PRNP, PRR7, PSENEN, PSMA7, PSMB3, PSMB4, PSMB7, PTGIR, PTH2, PTRHD1, PUF60, PVALB, RAB33A, RABAC1, RAC3, RACK1, RBM8A, REX1BD, RFXANK, RNF113A, RPL10A, RPL11, RPL18A, RPL23, RPL28, RPL35, RPL35A, RPL36AL, RPL8, RPLP0, RPLP1, RPLP2, RPS11, RPS13, RPS15, RPS16, RPS23, RPS25, RPS28, RPS3, RPS5, RSPH1, SDHA, SELENOH, SERF2, SERPINB1, SH3BGRL3, SHARPIN, SHOX2, SLC10A3, SLC16A6, SLC25A4, SLC25A6, SLC2A4, SMIM10L1, SMIM8, SNCG, SOD1, SOX11, SOX4, SPCS1, SPMIP8, SPP1, SSB, SSR4, STX4, SWSAP1, TAF10, TALDO1, TBCB, TECTB, TESK1, TIMCC, TIMM13, TIMM17A, TMEM134, TMEM158, TMEM202, TMEM60, TMEM70, TNNI3, TPGS1, TPI1, TPRN, TRAF4, TRAPPC1, TRIM28, TRO, TSLIG3C, TST, TUBB2B, TUFM, TXNL4A, TYRP1, UBB, UBL5, UQCC3, UQCRQ, VWA1, WBP1, WIZ, WRAP73, XTBD1, ZBTB7B, ZIC1, ZNF428, ZNF593, ZNF688, ZNF853

Column: 41467_2022_33140_MOESM5_ESM.xlsx-322320_3_data_set_6842449_rh6lh-NEU_PG_m15
Caption: segregation, we identified pathways that are differentially weighted in each microglia subtype using gene module**2**  Supplementary Data 2
Genes (401): AADAT, AAR2, ABCA5, ABCB7, ABCD3, ABHD5, ACVR2B, ADAM9, AHCTF1, AKAP9, ALKBH3, ANGEL1, ANKRA2, AP1AR, AP1G1, AP3S1, AQR, ARFIP1, ARL6IP6, ARV1, ASB3, ATG2B, ATP6V1D, BAZ1B, BRD10, BRD7, BROX, BUB1B, C10orf88, C11orf58, C1GALT1, CACUL1, CASD1, CBLL1, CCDC126, CCDC6, CCDC82, CCDC93, CCNB1, CCNL1, CDC7, CEP57, CEP78, CGRRF1, CHIC2, CHORDC1, CHUK, CLCN3, CLGN, CLK4, CNOT4, CNOT7, COG3, COG6, COMMD2, COPB1, COPG1, COX16, COX18, CREBRF, CSNK1G3, CSNK2A2, CTNNBL1, CUL2, CUL3, CUL4B, CUTC, CYLD, DBR1, DCLRE1A, DCUN1D2, DDX52, DGKE, DHX29, DHX36, DICER1, DIS3, DMTF1, DNAJC13, DNAJC21, DNAJC3, DOP1A, DPH6, EDEM1, EED, EEIG2, EFCAB7, EGLN1, EIF2S1, EIF3A, EIF3M, ELMOD2, ELP3, ETAA1, EXOC5, EXOSC9, EXT2, FAM114A2, FAM174A, FAM76B, FARSB, FASTKD2, FASTKD3, FBXO30, FBXO38, FBXO4, FHIP1B, FKBP15, FNIP2, FUBP1, FXR1, G3BP1, GABPA, GFM1, GFM2, GGH, GNPDA2, GOLGA5, GPR180, GRHL1, GTF2A1, HBP1, HBS1L, HCFC2, HEATR5B, HECTD1, HLTF, HMGN3, HNRNPR, HOOK1, HSD17B4, HSF2, HSPA4, HSPA4L, HTATIP2, IBTK, ICE1, IKZF5, IMPA1, INPP4A, IPO8, IWS1, KANSL3, KCTD3, KDM3A, KIAA0408, KIAA0753, KIF3A, KPNA1, KPNA3, KPNA4, KPNA5, KRR1, LARS1, LBR, LRIF1, LRPPRC, LTA4H, MACROH2A1, MBIP, MDM4, MED14, METTL13, METTL14, MFN1, MIER3, MIOS, MLH1, MORC2, MRPL3, MRS2, MTREX, MTRR, MTX2, MYEF2, NAA16, NADK2, NCOA5, NDC1, NDUFA9, NDUFV2, NET1, NFXL1, NHLRC3, NOC3L, NOP58, NUDCD1, NUFIP1, NUP35, NUP58, OBI1, OPA1, PAICS, PAPOLA, PAPSS1, PARD6B, PARP11, PATL1, PAXBP1, PCMTD2, PDCD10, PDCD6IP, PDHX, PHF3, PHF6, PIK3C3, PIP4P2, PLAGL1, PLRG1, PNPLA8, POC1B, POGLUT1, POLR1B, POLR1D, POLR2B, POMP, PPIG, PPM1A, PPM1K, PPP4R3A, PPP4R3B, PRKDC, PRPF38A, PRPF39, PRRC1, PSIP1, PSMD5, PTPDC1, PTPN2, QSER1, QTRT2, RAB11FIP2, RAB21, RAD18, RAD21, RALGAPB, RANBP2, RB1CC1, RBBP6, RBM28, RBM33, RBM45, RCHY1, RECQL, RESF1, RIC3, RIF1, RMND5A, RMP64, RNF111, RNF128, RNF169, RPRD1B, RPUSD4, RRM1, RSBN1, RSPH4A, RTCA, RTRAF, RYK, SACM1L, SAP30L, SAXO6, SBNO1, SCYL3, SDAD1, SEC23A, SEC23IP, SEC31B, SEL1L, SELENOI, SENP5, SERTAD4, SETD5, SETX, SHOC2, SHPRH, SIRT1, SLC19A2, SLC25A27, SLC25A30, SLC26A2, SLC30A9, SLC35B4, SLC9B2, SMAD4, SMG7, SMIM43, SNX16, SNX27, SOX7, SPOPL, SREK1, SRP72, SRSF11, STAG2, STAT1, STX18, STYX, SUCO, SUV39H2, TAB3, TAF1B, TAF4, TAF5L, TAX1BP1, TBC1D15, TBC1D23, TBCA, TBPL1, TCERG1, TENT4A, TFAM, THAP2, THOC2, THUMPD2, TIAL1, TMEM106B, TMEM237, TMEM267, TMEM9B, TMF1, TMPO, TMTC3, TMX3, TMX4, TNFAIP3, TNKS2, TOP1, TPR, TRAF6, TRAPPC11, TRIP11, TRMT11, TRMT13, TRMT1L, TSTD2, TTC14, TUT7, TXNDC15, TXNL1, UAP1L1, UBA6, UBAP2L, UBFD1, UBXN2B, UHMK1, UPRT, USP28, USPL1, UTP11, UTP15, UTP20, UTP25, VAPA, VAPB, VCF2, VPS13C, VPS41, VPS4B, WAPL, WASF1, WBP4, WDR3, WDR37, WDR43, WDR75, WTAP, XPA, YIPF4, YTHDC2, ZBED11, ZBTB2, ZBTB41, ZDHHC17, ZFC3H1, ZKSCAN4, ZMAT3, ZMYND11, ZNF197, ZNF207, ZNF226, ZNF23, ZNF248, ZNF280C, ZNF502, ZNF514, ZNF540, ZNF546, ZNF592, ZNF610, ZNF614, ZNF644, ZNF654, ZNF655, ZNF658, ZNF711, ZNF782, ZNF800, ZNF829, ZNF879

Column: 41467_2022_33140_MOESM5_ESM.xlsx-322320_3_data_set_6842449_rh6lh-NEU_PG_m16
Caption: segregation, we identified pathways that are differentially weighted in each microglia subtype using gene module**2**  Supplementary Data 2
Genes (278): ABCA4, ABCC4, ABHD12B, ACACB, ACSL5, ADAMTS15, ADAMTS20, ADAMTS9, ADAMTSL1, ADAMTSL5, ADCYAP1R1, ADRA2B, AGTR1, AIPL1, AKR1C2, AKR1C3, ALPK1, AMOTL1, ANKRD2, ANXA2, ARHGAP10, ARHGAP29, ARID5A, ARTN, ASB18, ASTL, ASXL3, ATAD2, ATP10A, ATP11C, ATP8B4, BCL2, BPNT2, C11orf87, C2CD2, C7orf33, CA7, CASQ2, CAV3, CCDC112, CCDC136, CCDC88B, CD163, CD226, CD44, CD74, CDKL5, CDKN1C, CDKN2A, CDKN2B, CDR2, CEBPB, CHIT1, CHRNA2, CHRNA4, CIITA, CILK1, CIT, CLMN, CNTN4, COL4A3, COL4A4, COL5A3, COL6A5, CORIN, CPNE7, CPSF3, CRLF1, CTNNBIP1, CYBRD1, CYP2J2, DAGLA, DAZL, DCBLD2, DDAH1, DENND2C, DEPDC1B, DGKH, DLL1, DTX2, DYNC1I2, EGLN3, ELAPOR2, ELOVL7, ENPP1, EPHX2, EPN3, ERN1, FAM20C, FAM221B, FBN2, FEM1C, FHIP1A, FNDC1, FRZB, FSHR, FZD6, GABRP, GAP43, GAS2, GBX2, GDF6, GDF7, GJC1, GPAT2, GPR26, GRID2IP, GRIN2D, HDAC9, HEG1, HIBCH, HNF4G, HPSE2, HS3ST1, HS3ST3B1, HSD17B13, HTR7, IGFN1, IHH, IL4R, IL5RA, ILDR2, IRAG1, IRX1, ISG20, ITGA8, ITGAV, ITGB1BP1, ITSN2, KCNG4, KCNH2, KCNQ4, KLF3, KLK15, KYAT3, LAD1, LCP1, LEF1, LHFPL2, LHFPL3, LHX9, LPCAT3, LRFN5, LRMDA, LRRN1, LRRN4, LVRN, LYVE1, MAMLD1, MAP3K20, MBNL3, MCOLN2, MCOLN3, MMP12, MMP15, MMP17, MOCOS, MOXD1, MSC, MTM1, MYO18B, NECTIN1, NEK7, NEXN, NIN, NIPAL2, NMT2, NOD2, NOX4, NPPC, NT5DC2, NTNG1, NTS, NXN, NXPH2, ORAI3, PAK1, PDE5A, PDE7A, PEAK1, PELI2, PHLDB2, PIWIL1, PLAUR, PLEKHA7, PLEKHG1, PLEKHG3, PLEKHG4, PLEKHG4B, PLSCR4, PNPLA7, PPM1J, PRICKLE2, PRPS2, PSEN2, PTGER3, PTPN3, PTPRJ, PYGL, QRFPR, QTGAL, RAB4A, RASSF3, RBM20, RCC2, RET, RGS16, RGS3, RIN2, RNF182, RNF220, ROM1, RSRC1, RTTN, SACK1B, SCLT1, SCX, SEMA3F, SFMBT2, SH2D4B, SH2D5, SH3BP4, SH3KBP1, SHISAL1, SIAH3, SLC12A8, SLC17A6, SLC17A8, SLC19A3, SLC25A18, SLC6A6, SNX7, SORT1, SOX13, SOX2, SPATS2, SPMIP7, ST8SIA6, SWAP70, SYCP1, SYPL2, TAFA4, TANC1, TCF7L2, TEX15, TFAP2D, TGFA, TGFBR2, TMEM41A, TMEM63A, TNFAIP2, TNN, TPBG, TPST1, TRABD2A, TRPA1, TSHB, TSHZ2, TSPAN2, TTC27, TXK, UACA, UMODL1, UNG, VANGL1, VDR, VPS37C, WDR72, WEE2, WNT3, WNT9B, ZAR1L, ZFHX3, ZFHX4, ZIC3, ZNF462, ZNF618, ZNF669

Column: 41467_2022_33140_MOESM5_ESM.xlsx-322320_3_data_set_6842449_rh6lh-NEU_PG_m17
Caption: segregation, we identified pathways that are differentially weighted in each microglia subtype using gene module**2**  Supplementary Data 2
Genes (251): A2ML1, ACOT12, ACP6, ADAP2, ADGRE3, AHNAK, AIMP1, AKR1A1, ALDH1A1, ALDH3A1, ANLN, AOX1, AQP1, ARHGEF10, ARMC12, ARRDC2, ASB7, ASF1A, ATG16L2, BCAS1, BCL9L, C10orf90, C1QB, C1QTNF5, C1orf74, C4BPA, C7, CA2, CA8, CAAP1, CACNA1S, CALHM3, CARNS1, CAVIN1, CBLN1, CBR3, CCDC15, CCDC174, CCDC178, CCNB2, CDC42EP1, CDH19, CDK4, CDKN2C, CDO1, CHRDL1, CKM, CLIC4, CLNK, CMC4, COL11A2, COLGALT2, COPZ2, COX4I2, CRYAB, CSPG4, CST9L, CSTL1, CTDP1, CTSH, CTSZ, CWC25, CXXC5, CYP4F12, DAAM2, DDR1, DEFB1, DEPDC7, DOCK5, DTHD1, DTYMK, EDNRB, EIF4EBP2, ENDOG, ERMN, FA2H, FAABTP, FAM111A, FAM133B, FBXO45, FGL2, FKBP4, FLRT2, FMO3, FOLH1, FOXQ1, GADD45A, GADD45G, GAS2L3, GATM, GBA3, GFAP, GINS3, GNRH1, GORAB, GPAM, GPR37, GRAMD2B, GSX2, GTF2B, H2AC20, HBB, HEMK1, HFE, HLA-DMA, HNRNPF, HOMER3, HSF5, ICAM3, ICMT, IGF2, IGFBP6, IL18, INSC, KCTD7, KDM8, KIF13B, KIF6, KLF13, KLF16, LAMC3, LAP3, LGALS1, LHX1, LINGO3, LOX, LPAR1, LPAR3, LRRC8A, LTC4S, LTF, MAG, MAL, MAPK6, MBP, METAP1, METTL5, MFAP5, MOG, MPZ, MRPL21, MRPL41, MSX2, MT1X, MUSTN1, MVP, MYOM1, NACC1, NDE1, NDUFA3, NDUFB10, NEUROD1, NINJ2, NKX6-2, NMI, NMRK2, NOXA1, NPC2, NPHS1, OPALIN, OVCA2, P2RY1, PARD6A, PCP2, PDGFRA, PDLIM2, PFKFB1, PGAM2, PGLYRP2, PIERCE2, PIGA, PLA2G6, PLAC8, PLD1, PLEK2, PLEKHH3, PLIN1, PLLP, PLP1, PMP22, PNMA1, PNMA5, PPCDC, PPP1R14A, PPP1R17, PRELP, PRG4, PRR5L, PSD2, PSMC4, PTN, PYGM, RABL3, RANGRF, RASIP1, RASL11A, RASSF9, RBM42, RGN, RHEBL1, RIPK3, RNASE4, RPGRIP1, RXRA, S100A4, S100A8, S100A9, SELE, SERPINF1, SFRP2, SH2D2A, SH3TC2, SLC16A1, SLC1A6, SLC45A3, SLC5A11, SLC6A9, SLCO1A2, SMO, SNCB, SNX5, SOX10, SP2, SPACA9, SPARC, TACC3, TF, TFPI, THAP5, TIMM10, TMC6, TMED9, TMEM144, TMEM242, TMEM74, TOB2, TP73, TRIM13, TRIM39, TRMT44, TSPYL1, TTN, UGT8, USP50, UXT, VIM, VPS26C, ZNF285, ZNF438, ZNF565, ZNF850

Column: 41467_2022_33140_MOESM5_ESM.xlsx-322320_3_data_set_6842449_rh6lh-NEU_PG_m18
Caption: segregation, we identified pathways that are differentially weighted in each microglia subtype using gene module**2**  Supplementary Data 2
Genes (270): AAK1, AASS, ABI2, ACD, ACOT4, ADAM10, ADAM17, AEBP2, AEN, AFF4, AHCYL1, AHI1, ALDH18A1, ALKAL2, AP2B1, ARF4, ARFGEF3, ARG2, ARHGAP17, ARHGEF3, ARID3B, ARIH1, ARL5B, ARPC2, ASPHD1, ATOSA, ATP6V1H, BAALC, BAG2, BAIAP2, BAZ2B, BDNF, BDP1, BLOC1S6, BNIP3L, BRAF, BTAF1, BTBD10, BTG2, CAB39L, CACNB1, CAP1, CAPRIN2, CBARP, CCDC42, CCN1, CCNH, CCT4, CERT1, CHP1, CHRNA10, CIART, CMC2, CNGB1, COQ10B, CPD, CPEB4, CREM, CRY2, CTTNBP2NL, CX3CL1, CYP51A1, DCUN1D3, DIRAS3, DNAJA1, DNAJA4, DNAJB5, DNAJC1, DNAJC25, DYNC1LI1, DYRK3, ECD, EGR4, EIF2AK3, ELL2, ENPEP, ERF, ESCO1, ESYT2, ETF1, ETV3, ETV5, FAM76A, FBXO32, FBXO33, FDFT1, FEZF1, FH, FKBP1A, FLCN, FOS, FOSB, FOSL2, FXYD4, FZD3, G6PC2, GALNT11, GAREM1, GCH1, GEM, GOLPH3, GRAMD2A, GSPT2, GZF1, HADH, HDAC5, HMGCR, HMGCS1, HNRNPLL, HOMER1, HSPH1, IFRD1, IL12A, INS, INSIG1, IRS2, JMJD1C, JMY, KDM5B, KIF5C, KLHL15, LBH, LDLR, LHFPL7, LONRF1, LONRF2, LRRC52, LSS, MAP7D3, MAPK8, MAPRE1, MCL1, MDN1, MEAK7, MEF2D, MEGF9, MIDEAS, MIDN, MINDY2, MMP11, MORF4L1, MRPL9, MRTFA, MTF2, MTURN, MXD1, NAB2, NDEL1, NF1, NFKB1, NKRF, NOCT, NPAS4, NPTX2, NR4A1, NR4A3, NRBF2, NSUN6, NTRK2, OSBP, P4HB, PABPC1, PANX1, PCSK1, PELI1, PER1, PER2, PEX5, PGM2, PIGG, PITPNB, PLK3, POLR2A, PPIL4, PPM1D, PPP3R1, PREPL, PRRX2, PSME4, PTPN1, R3HDM2, RAB3GAP2, RABGEF1, RADX, RALGAPA1, RAP1B, RASGRF1, RBKS, REL, RGS2, RHEB, RLF, RNF115, RNF139, RNF19A, ROCK2, RUBCN, RUFY4, RYBP, SAMD4B, SARAF, SDCBP, SERINC2, SESN2, SGO1, SIK2, SIM1, SKIL, SLC25A25, SLC30A5, SLC38A2, SLC6A17, SMAP2, SNTB2, SPAG9, SPATA2L, SPEN, SPOCK2, SPRED1, SPRED2, SQLE, SQSTM1, SREBF2, SRP54, SRPK1, SSU72, ST6GALNAC1, STAC3, STAT3, STAT6, STC1, STX2, SUB1, SYAP1, SYNJ1, TAMALIN, TBC1D21, TCAF1, TDP2, TENT5A, TET3, TFCP2, TGFBI, TIPARP, TMEM39A, TMEM41B, TPM4, TRA2B, TRIM9, TTC19, TXN, UAP1, UBE2B, UBE2QL1, UBR4, USP36, VAMP3, VCL, VPS37B, WDR44, XPO6, YME1L1, ZBTB10, ZBTB11, ZBTB35, ZDBF2, ZNF184, ZNF331, ZNF394, ZW10

Column: 41467_2022_33140_MOESM5_ESM.xlsx-322320_3_data_set_6842449_rh6lh-NEU_PG_m19
Caption: segregation, we identified pathways that are differentially weighted in each microglia subtype using gene module**2**  Supplementary Data 2
Genes (242): ABAT, ABL2, ACE, ACTN2, ACTR3B, ADAM2, ADAMTS3, ADAMTS8, ADCY3, ADCY5, ADORA2A, AGFG2, ALPK2, ANKK1, ANKRD42, ANKS4B, ARHGAP27, ARHGEF19, BCR, BSPRY, C17orf67, C1orf115, C3orf70, C4orf54, CA5B, CACNA1H, CACNA2D2, CACNG4, CACNG5, CALCRL, CASZ1, CATSPER2, CAVIN4, CCDC62, CCDC88C, CCNO, CD58, CELF1, CENPU, CEP126, CEP128, CFAP73, CIMAP2, CIMIP4, CLDN7, CLRN1, CNST, COCH, COL4A1, CPA3, CPB1, CRYBG3, CTBS, CUZD1, CYP46A1, CYP7B1, DACH1, DACT2, DCD, DIPK1A, DNAH17, DNASE2B, DOCK1, DPY19L2, DPY19L3, DRD1, DRD2, DRD3, E2F3, ECE1, ELMOD1, EML1, ENTPD3, EPB41, EYA2, FAM237A, FBN1, FDX1, FHDC1, FIG4, FOXO1, FRK, FRMD7, GALNT10, GHRL, GNAL, GNB5, GNG7, GPC3, GPR12, GPR6, HABP4, HHAT, HRH2, IFT38, IL17RE, IL20RA, INPP5F, IRX6, ITPKA, IVNS1ABP, IYD, JCAD, KCNH4, KCNK4, KCTD17, KIF24, KLHL13, LACRT, LAMB2, LDAF1, LIFR, LKAAEAR1, LPL, LRP12, LRTM2, LYPD3, MACROD2, MAN2B2, MANBA, MAPK1, MAPK4, MDFIC, MID1IP1, MINDY4B, MMD2, MME, MN1, MOB3B, MPPE1, MPST, MSANTD3-TMEFF1, MSH3, MTR, MUC15, MUCL1, MVB12B, MYRF, NBEAL1, NCF4, NEDD4L, NFATC2, NMRK1, NPPA, NT5DC1, ONECUT2, OSBPL8, OSTF1, OTOF, OXCT1, PABIR2, PCP4L1, PDCD1, PDE1B, PDE6B, PDIA5, PDLIM5, PDXK, PEAK3, PEX14, PEX7, PHACTR1, PHEX, PHLDB3, PKIA, PKP3, PLA2G4F, PLAC8L1, PLB1, PMM2, PPP1R16B, PPP1R1B, PPP1R7, PPP2R2A, PRKCB, PTGR3, PTPN5, PTPN7, RACGAP1, RAP1GAP, RARB, RASD2, RASGRP2, RBM26, RCBTB2, RGS20, RGS9, RIC8B, RPS6KA5, RXRG, S100PBP, SACK1D, SAMD13, SAXO4, SCIN, SCN4B, SEC16B, SEL1L2, SERPINE2, SGK3, SH3RF2, SIGIRR, SLC10A2, SLC22A23, SLC30A4, SLC35D3, SLC9A5, SLC9A7, SLCO5A1, SLMAP, SMIM19, SMIM35, SPATA1, SRGAP1, STARD4, STK17A, STK26, STK3, STRIP2, STRN, SYNDIG1L, TBC1D10C, TDRKH, TJP1, TMPRSS4, TMPRSS6, TOMM70, TPCN1, TRIM72, TSC22D4, TSHZ1, TTC12, WDR17, WIPF3, WNT6, XIRP2, XKR9, XRCC3, ZC3H12C, ZFP69B, ZNF710, ZSWIM6

Column: 41467_2022_33140_MOESM5_ESM.xlsx-322320_3_data_set_6842449_rh6lh-NEU_PG_m20
Caption: segregation, we identified pathways that are differentially weighted in each microglia subtype using gene module**2**  Supplementary Data 2
Genes (223): A2M, ABHD12, ACVRL1, ACY3, ADAM28, ADCY4, ADGRF5, ADGRL4, ADIPOR2, AIF1L, ALS2CL, ALX4, AMDHD1, ANO2, APBB1IP, ARAP3, ARHGAP25, ARHGAP30, ARHGEF15, ARRB2, B2M, BIN2, BLNK, BMP2K, BMX, BTK, C1QA, C1R, C1orf54, C2, C3, C5AR1, CAPG, CASKIN2, CASP4, CAVIN2, CCM2L, CD14, CD2, CD22, CD6, CDH5, CLDN2, CLEC1A, CLEC2B, CLIC5, COL6A3, COLEC12, COMP, CPM, CPZ, CRACR2B, CYBB, CYP27A1, CYYR1, DAPP1, DENND2D, EMID1, ENG, EPAS1, EPHA2, EPSTI1, ERBB3, ERG, ERICH6, ESAM, EXOC3L1, EXOSC6, F13A1, FBLN5, FCN3, FERMT2, FES, FGD5, FGR, FLI1, FLT1, FN1, FOXC1, FOXF2, FYB1, GAB3, GNA13, GPNMB, H2BC18, HAVCR2, HERC2, HIF3A, HLX, HPS3, HSPA12B, IGFBP7, IGSF1, IKZF1, IL10RA, IL13RA1, IL17F, IL2RG, IL4I1, IL6ST, INPP5D, IRF1, IRF5, IRF8, ITGA1, ITGA6, ITGAM, ITGAX, ITGB2, ITIH5, KCNMB1, LAPTM5, LEPR, LHCGR, LMCD1, LOXL3, LPXN, LSR, LY9, LYZL6, M1AP, MBOAT1, MECOM, MFSD2A, MGST2, MLANA, MORC4, MOSPD2, MS4A6A, MS4A7, MSN, MYOF, NAMPT, NCF2, NCKAP1L, NFATC4, NLRC3, NLRC5, NLRP1, NOD1, NOS3, NOSTRIN, NOTCH4, NOTUM, NPL, NRM, OCLN, OTULINL, P2RY13, PALD1, PAQR5, PARP14, PARP9, PEBP4, PGM5, PIGZ, PIK3AP1, PKN3, PLAT, PLCB2, PLCG2, PLEK, PLEKHG2, PODXL, PTPN6, PTPRC, PXN, PYHIN1, RASGRP3, RBM19, RBM43, RBM47, RBPMS, ROBO4, RP2, RUNX1, SAMSN1, SARM1, SELPLG, SEMA3G, SERPINB9, SGMS1, SH3BP1, SHROOM4, SIPA1, SLC15A1, SLC15A3, SLC2A1, SLC37A2, SLC7A1, SLC7A5, SLCO2B1, SMAD6, SNX18, SNX29, SP110, SP140, SPTA1, SYK, TBX18, TBXAS1, TEAD4, TEC, TFRC, TGFB2, THBS2, TIE1, TINAGL1, TNFAIP8, TNFRSF10A, TRIM38, TRMT2B, TRPM6, USHBP1, VASH1, VAV1, VSIG2, VTN, WASF2, WDFY4, WEE1, WWTR1, ZFP69

Column: 41467_2022_33140_MOESM5_ESM.xlsx-322320_3_data_set_6842449_rh6lh-NEU_PG_m21
Caption: segregation, we identified pathways that are differentially weighted in each microglia subtype using gene module**2**  Supplementary Data 2
Genes (231): AACS, ABCB9, ABCD2, ABLIM2, ABR, ACSL6, ACTL6A, ACTN1, ADGRL1, AIDA, ANKRD24, APLF, ARHGAP23, ARSK, ASCC1, ATG10, ATP8A2, ATXN1, AZIN2, B3GALNT2, BABAM2, BEND6, C4orf50, CABCOCO1, CACNA1B, CCDC146, CCDC175, CCDC18, CDK7, CDKAL1, CDKL1, CDS1, CEP152, CEP162, CFAP20DC, CLYBL, CMIP, CNNM1, CNTLN, COPG2, CPLANE1, CSNK1G1, CSRNP3, CYP4X1, DAW1, DBT, DGKZ, DLGAP4, DNAAF10, DNAH7, DNAI4, DNAI7, DNMT3A, DPF1, EIF4EBP1, ELAPOR1, ELOVL6, ENDOD1, EPB41L1, EPN2, FADS2, FAM120C, FAM168A, FAM78A, FARS2, FAS, FBXO27, FGD1, FGF9, FLT3, FOCAD, GALK2, GALNT12, GAN, GATB, GDPD1, GLT1D1, GLT8D2, GOLGA1, GPAT3, GPATCH2, GPATCH8, GRB7, HDAC7, HK1, HMGCLL1, HSDL2, HSPA12A, IDE, IFT80, IFT88, INTS13, INVS, IQSEC2, ITGA3, ITPK1, ITPKC, JPT2, KCNAB2, KIAA0930, KIF1B, KSR2, LIN28B, LMTK1, LPCAT2, LRRFIP1, MAP3K21, MAP6, MAPKBP1, MAST3, MCF2, METTL15, MGAT5B, MIOX, MIPOL1, MPP2, MTHFD2L, MYO9B, NAV1, NEURL1, NFASC, NOL4L, NOVA2, NXPE3, ODF2L, PACS1, PARN, PCCA, PDE2A, PDGFA, PDSS2, PHKB, PIGN, PIK3C2B, PIK3CB, PIP5K1A, PITPNM2, PIWIL2, PLEKHA6, PNPLA4, PODN, PPIL6, PPL, PPP2R2C, PPP2R5C, PRCP, PRDM11, PRDM15, PRKAA1, PRKAR1B, PRKCI, PRSS41, PTPN12, PTPRA, PTPRS, PYGB, PYROXD2, RAD21L1, RALGPS1, RAPGEF3, RASSF4, RASSF5, RCOR1, RCVRN, RHAG, RHBDL3, RILPL1, RILPL2, RMND1, RNF157, RNF24, ROPN1L, RTN4RL1, RUNDC3B, SAAL1, SANBR, SCARB2, SCN1A, SCN8A, SEC14L5, SGSM2, SHANK1, SHANK2, SHTN1, SLC25A21, SLC35D4, SLC38A6, SLC4A8, SLC8A2, SLURP2, SLX4IP, SNX24, SPMIP4, SPTBN2, SRCIN1, ST3GAL3, ST8SIA5, STK11IP, STK35, STOX2, STX8, TAF4B, TAFA5, TANGO2, TBC1D16, TBC1D32, TBCK, TCF20, TDP1, THADA, TIGAR, TMEM181, TMEM268, TNRC6C, TRDMT1, TTBK2, TTC16, TTC8, USP40, USP45, WDSUB1, WWOX, XRRA1, ZBBX, ZBTB8A, ZC4H2, ZHX3, ZMYND8, ZNF395, ZNF516, ZNRF1

Column: 41467_2022_33140_MOESM5_ESM.xlsx-322320_3_data_set_6842449_rh6lh-NEU_PG_m22
Caption: segregation, we identified pathways that are differentially weighted in each microglia subtype using gene module**2**  Supplementary Data 2
Genes (156): AATF, ABCC3, ABO, ACOT11, ADCYAP1, AMPD3, AP1S3, ARID3C, ARSI, BNC2, BNIP5, C18orf63, C1QL4, C7orf57, CACNA1G, CDH24, CEL, CENPI, CETP, CGNL1, CHMP4C, CHRDL2, CPLX3, CPXM2, CRACR2A, CREB3L3, CTXN2, CYP2S1, DAPK2, DCDC2, DCLK3, DDX59, DRGX, EBF1, EBF2, EBF3, EMP1, EOMES, EPS8, ESM1, ESYT3, ETV7, EVX1, EVX2, EYA1, EZR, FAM151A, FAM174C, FIBCD1, GATAD2A, GLRA1, GNG3, GPR156, GRK5, GRM2, GRM3, HMG20B, HOXA3, HOXB2, HOXB3, HOXC4, HOXD13, HOXD3, HS3ST3A1, IGDCC3, IGFBPL1, IGSF10, IMP3, ITGBL1, JUP, KCNE4, KIAA1755, KLK10, KRT77, LHFPL1, LMAN1L, LMX1A, LMX1B, LOXL4, LRRC2, MAP3K14, MAP4K1, MASP1, MC3R, MCM3, MPP3, MYBPC3, MYLK4, NHEJ1, NME8, NMU, NMUR2, NPHS2, NR5A2, ONECUT1, OXSR1, OXTR, PACC1, PARP12, PAX2, PAX3, PAX8, PCBD1, PDILT, PELI3, PENK, PKIB, PLA2G2F, PNOC, POFUT3, POMC, PON2, PON3, PPFIBP2, PRDM6, PROZ, PSD4, PVRIG, PZP, RHCG, RHOV, RPH3A, RREB1, RYR1, SALL3, SAMD3, SCD, SCGN, SEMA4D, SKAP1, SKOR2, SLA, SLC12A1, SLC25A29, SLC45A2, SLC46A2, SLC6A5, SLC9A2, SPSB1, SRPX2, ST14, STAC, TBX21, TG, TMEM114, TMEM255A, TNS3, TRIB3, TTLL6, UGT2A1, UGT3A2, VEGFC, WIPF1, WNT5A, WWC2, ZNF449

Column: 41467_2022_33140_MOESM5_ESM.xlsx-322320_3_data_set_6842449_rh6lh-NEU_PG_m23
Caption: segregation, we identified pathways that are differentially weighted in each microglia subtype using gene module**2**  Supplementary Data 2
Genes (89): ALOX5AP, AMBRA1, AXIN2, BCAR3, BEND4, BEND7, BMPR1B, CACNA2D1, CALML5, CHRM2, CHRNA3, CHRNA5, CNKSR3, COL4A2, CPT1A, CRYBG1, CTSC, CYB5R2, DACT1, DISC1, DMBX1, EFCAB11, ELMO2, ERAP2, ERI1, EVA1A, FBXO36, FIGN, FSD1L, FSIP2, GABRR2, GATA3, GPBAR1, GPLD1, GPR149, GRIP2, HEPH, HHIP, IL31RA, ING3, INSYN2B, IQSEC3, ISM1, ISOC1, JDP2, KANK1, KIZ, LECT2, LMO1, LRRC36, LRRC75A, MAFF, ME2, MID1, NR2F2, NUF2, OTUB2, OTUD7A, OTX2, PARP4, PMEPA1, PPP1R14B, PTGS2, RD3L, RDH12, RHBDF1, RIMKLA, SAG, SIPA1L2, SLITRK6, SNX9, SOX14, SPSB4, TAL1, TDRD9, TGIF1, TIAM2, TIMELESS, TLCD4, TMCC3, TMEM260, TMX1, TNKS, UNCX, WLS, ZDHHC14, ZEB1, ZFPM1, ZNF217

Column: 41467_2022_33140_MOESM5_ESM.xlsx-322320_3_data_set_6842449_rh6lh-NEU_PG_m24
Caption: segregation, we identified pathways that are differentially weighted in each microglia subtype using gene module**2**  Supplementary Data 2
Genes (83): ACAP1, ACSBG1, ADGRG3, ADORA2B, AGMO, AGT, ALDH1L1, ALDH2, AQP4, ATP13A4, ATP1A4, AXL, CAMK2G, CATIP, CD82, CDK2AP1, CHADL, CKMT2, CPED1, CPT1B, CRB2, CSRP1, DBX2, EFEMP1, ENDOU, ETNPPL, F3, FABP7, FAM107A, FGD4, FGFR2, GLI3, HEPACAM, HPN, ITPRID1, KLF15, LFNG, LIPI, LMOD1, LRIG1, LRP4, MAP3K19, MEIG1, MLC1, MSI1, MTMR10, MYOC, NFATC1, NTSR2, NWD1, OAF, PADI2, PLTP, PLXNB1, PLXNB3, PPP1R3C, RANBP3L, RFLNB, RFTN2, RFX4, RGMA, RIGI, SDS, SFXN5, SLC12A4, SLC13A5, SLC15A2, SLC1A2, SLC38A3, SLC39A12, SLC7A10, SMOX, SORBS3, SPACDR, TFCP2L1, TMC8, TOMM20L, TP53BP2, TRAF1, TRAF7, TTLL4, TTPA, TUSC2

Column: 41467_2022_33140_MOESM5_ESM.xlsx-322320_3_data_set_6842449_rh6lh-NEU_PG_m25
Caption: segregation, we identified pathways that are differentially weighted in each microglia subtype using gene module**2**  Supplementary Data 2
Genes (63): ABTB2, ACSL1, AGPAT4, AJAP1, ALDH1A3, ANXA3, C1QL1, CAPN5, CCDC60, CDCA7L, DIPK1C, EFCAB14, ENTREP1, GCA, GJA10, GPR139, GRB10, HAS2, HOXD1, IL15, IL18R1, IL1R1, IL36R, JPH1, KCNG1, KCNH6, LRAT, LRRC39, MAPRE2, MB21D2, MBD2, MDFI, MUC13, MYCN, MYH3, NREP, OCIAD2, PDLIM1, PKDCC, PLEKHA8, PLEKHS1, POU4F1, PPEF2, PPP2R5E, PRKD3, PRODH2, PSME3, PTK7, RIMS4, SAMD11, SCN3A, SCN7A, SEMA4F, SLC10A7, SLC17A4, SLC27A6, SMYD1, STC2, SVIL, TES, TINCR, TTLL9, USP53

Column: 41467_2022_33140_MOESM5_ESM.xlsx-322320_3_data_set_6842449_rh6lh-NEU_PG_m26
Caption: segregation, we identified pathways that are differentially weighted in each microglia subtype using gene module**2**  Supplementary Data 2
Genes (54): AP2A1, APRT, C3orf18, CALM3, CARTPT, CCS, CFAP57, CPNE6, CRIPT, DDIT4, ECM2, ESRRB, FAIM, FKBP10, FXYD1, GADD45B, GRXCR1, HSPA14, ITGB1BP2, KIF12, LPCAT1, MEP1B, MGAT1, MRAS, MYBPHL, MYH11, NARF, NAT10, NMB, NSL1, PACS2, PEX11G, PHF12, POLR2L, PPAT, PPP1R8, PRDM16, RPS27L, RUVBL1, S100A6, SH2D6, SKA2, SLC39A2, SNX11, SOX9, SYNPO2L, TBX6, TMEM170B, TMEM258, TSNAXIP1, UTS2, VPS16, ZCCHC2, ZNF627

Column: 41467_2022_33140_MOESM5_ESM.xlsx-322320_3_data_set_6842449_rh6lh-NEU_PG_m27
Caption: segregation, we identified pathways that are differentially weighted in each microglia subtype using gene module**2**  Supplementary Data 2
Genes (45): AAAS, ANKRD23, BAHD1, BIRC3, BOC, CASP8AP2, CLEC11A, CYTH2, DNAH10, DNLZ, EFEMP2, EFHB, EPHX1, F13B, GNB3, HOXD8, ISYNA1, KANK3, KLF10, MAPK12, MRGPRF, NT5C3B, PADI4, PCOLCE, PLEKHB1, PMFBP1, POLR3C, PRRT4, ROGDI, SLC16A14, SPNS1, SSC5D, STK31, STRA6, STXBP2, TBC1D20, TIMP1, TJAP1, TRIM71, TSPO, TTC22, TWSG1, ZCCHC24, ZNF12, ZNF789

Column: 41467_2022_33140_MOESM5_ESM.xlsx-322320_3_data_set_6842449_rh6lh-NEU_PG_m28
Caption: segregation, we identified pathways that are differentially weighted in each microglia subtype using gene module**2**  Supplementary Data 2
Genes (39): ACSS1, ACTMAP, ADAMTS4, AMOTL2, BET1, C8orf89, CACTIN, CAGE1, CD68, COX11, DHRS3, DHX34, EFS, ELF1, FOXP4, GABPB1, GLI1, GNL2, GSDMA, IAH1, ID3, INF2, ISCU, MED12, MRPS23, NDUFAF3, NME3, PCSK7, PM20D1, POLL, PSMB9, RAB22A, RNASE1, SLC8B1, TMEM208, TMSB10, TUBGCP2, ZFP36L1, ZNF26

Column: 41467_2022_33140_MOESM5_ESM.xlsx-322320_3_data_set_6842449_rh6lh-NEU_PG_m29
Caption: segregation, we identified pathways that are differentially weighted in each microglia subtype using gene module**2**  Supplementary Data 2
Genes (38): ABCA8, AHCY, BST1, COL9A2, COQ5, CXCL12, DDX21, EIF3J, EMP3, G6PD, ICAM1, ID1, IL10RB, KLF2, KNSTRN, KXD1, LONP1, MESD, NAXE, NDUFAB1, NDUFAF8, NGDN, PGLYRP1, PIGX, POLRMT, POMT2, RAB43, RHBDL2, SCGB3A1, SELENOM, TCP11L1, TNFRSF1A, TRABD2B, USP16, WDR83, ZBTB17, ZC3H18, ZNF780B

Column: 41467_2022_33140_MOESM5_ESM.xlsx-322320_3_data_set_6842449_rh6lh-NEU_PG_m30
Caption: segregation, we identified pathways that are differentially weighted in each microglia subtype using gene module**2**  Supplementary Data 2
Genes (34): ABI3, ACSF2, ALPL, ARAP1, ATP5MF, BAMBI, C4orf51, COL1A2, FBLL1, GAL3ST2, GET3, GNAT3, IFT46, LYSMD4, MEF2B, MRC2, MRPL52, PDE6A, PLIN3, POLR2I, PSRC1, RARRES2, RGSL1, S100A13, SEC22C, SF3B6, SZRD1, TCP1, TRMT10A, VMO1, YAE1, ZMYM1, ZNF547, ZWILCH

Column: 41467_2022_33140_MOESM5_ESM.xlsx-322320_3_data_set_6842449_rh6lh-NEU_PG_m31
Caption: segregation, we identified pathways that are differentially weighted in each microglia subtype using gene module**2**  Supplementary Data 2
Genes (28): ACOT9, ARL3, CAMP, CD9, CPNE2, DDX60, DENND1C, DLK2, EBAG9, EIF4A1, EPHB3, FABP4, FHL5, HES4, KRT14, LIMS2, MAPKAPK3, NOP14, NUDT19, PLPP5, PLPP7, PRAME, SMDT1, TOP2A, TSPAN11, UCP1, XIAP, XRCC6

Column: 41467_2022_33140_MOESM5_ESM.xlsx-322320_3_data_set_6842449_rh6lh-NEU_PG_m32
Caption: segregation, we identified pathways that are differentially weighted in each microglia subtype using gene module**2**  Supplementary Data 2
Genes (19): ALKBH2, ANKRD34B, ARHGAP33, ASIC4, C2orf76, CCBE1, CSF1, DGKK, GTPBP8, HMOX1, ITK, LAMA5, MAP3K2, PAMR1, PECAM1, PFKFB2, TP63, UBE2V1, WNT7B

Column: 41467_2022_33140_MOESM7_ESM.xlsx-322320_3_data_set_6842451_rh6lh-Level_1_gene
Caption: Based on manually curated information in the Ingenuity Pathway Analysis (IPA) database (Supplementary Data **4**)  Supplementary Data 4
Genes (45): ACSBG1, ADGRF5, ALDH1L1, ANO2, AQP4, CACNG4, CADPS, CEMIP, CNTN5, CNTNAP2, COLGALT2, CYYR1, DLGAP1, EMCN, FLT1, GFAP, ITGAX, ITPRID1, LCP2, LEPR, LY9, MECOM, MOBP, MOG, MYT1, NRG1, NRXN3, NWD1, P2RY13, PDGFRA, PLEKHH1, PTPRC, PTPRR, PTPRZ1, RGMA, RIMS2, SLC13A4, SLC1A2, SLC2A1, SLC5A11, STK32A, STXBP5L, TBXAS1, TNR, VWF

Column: 41467_2022_33140_MOESM7_ESM.xlsx-322320_3_data_set_6842451_rh6lh-MIC_gene
Caption: Based on manually curated information in the Ingenuity Pathway Analysis (IPA) database (Supplementary Data **4**)  Supplementary Data 4
Genes (77): ADAM28, ANXA3, ASPM, B4GALNT3, BCL7A, BRCA2, CAMK2A, CAMP, CCDC141, CD163, CD200R1, CD36, CENPP, CHN1, CIITA, CRISP3, CYTIP, DAB2, DCC, DEPDC1B, DIAPH3, DLGAP5, EAF2, EPHA6, EZH2, F13A1, FAR2, FLT1, FRK, GCA, HS3ST4, ITGA4, ITGA8, ITGA9, ITGAX, KIF14, KNL1, LAMC3, LCP2, LTF, LY9, LYVE1, MEGF9, MERTK, MLANA, MRC1, MS4A7, NAV2, NCAPG, NCKAP5, NDC80, NLRP1, OLFM1, OSBPL10, P2RY13, P3H2, PADI4, PAX5, PCSK6, POU2AF1, PTPRC, RADIL, RAMP1, RGS4, RIT2, S100A8, SETD6, SLC15A1, SLC16A10, SNAP25, SYT1, THY1, TOP2A, VSNL1, WDR49, WDR72, ZNF618

Column: 41467_2022_33140_MOESM7_ESM.xlsx-322320_3_data_set_6842451_rh6lh-OPC_gene
Caption: Based on manually curated information in the Ingenuity Pathway Analysis (IPA) database (Supplementary Data **4**)  Supplementary Data 4
Genes (81): APOD, APOE, ATP1B1, ATP2A2, ATP6V1B2, BCAN, BCL2, C3, CACNA2D3, CADPS, CAMK2A, CD74, CDC14B, CDH8, CECR2, CHN1, CKB, CNP, COLEC12, CSPG4, DCN, DGKB, ENPP6, FAM184B, FIGN, FYN, GAP43, GFAP, GHR, GPC5, GRM5, HDAC9, IQCJ-SCHIP1, ITPR2, JAM2, JAM3, KAZN, LHFPL6, LRRC7, MAG, MAP2, MBP, MOG, MYRF, MYT1, NAV2, NEFM, NEU4, NSG2, OLFM1, OLIG1, OLIG2, PALLD, PDGFRA, PEG3, PPFIA2, PRKD1, PTN, PTPRZ1, RB1, RGS4, SEMA3E, SETD6, SLC1A2, SLC22A17, SLC44A5, SLIT2, SNAP25, SNTG1, SOX10, SPRED1, STK32A, SYT1, TCF7L2, THY1, TNR, TNS1, TNS2, TNS3, VCAN, VSNL1

Column: 41467_2022_33140_MOESM7_ESM.xlsx-322320_3_data_set_6842451_rh6lh-OLI_gene
Caption: Based on manually curated information in the Ingenuity Pathway Analysis (IPA) database (Supplementary Data **4**)  Supplementary Data 4
Genes (87): ANKIB1, ARHGAP39, ASIC4, ATG4C, BTBD16, C4BPA, C9orf85, CAVIN4, CCP110, CECR2, CEP85, CNTN2, COLGALT2, COPA, COX5B, CSF1, DLG1, DOCK5, DPP10, ENPP2, ENPP6, EXOC6B, FAM13C, FOLH1, GALNT6, GPM6A, GPR37, HHIP, IPO13, ITGA2, KIF13B, KLHL4, LDB3, MAL, MAN1C1, MAP7, MBP, MOBP, MOG, MPDZ, MSANTD3-TMEFF1, MUSK, MYH11, MYRF, NDE1, NDUFA13, NKTR, NPHS1, OCA2, OPALIN, PAM, PDK1, PIGA, PIGH, PIP4K2A, PLEKHH1, POLN, PPP1R1B, QDPR, RNF220, ROBO2, RPS11, RTN4, SAMD12, SECISBP2L, SH3GL3, SHTN1, SLAIN1, SLC31A2, SLC44A1, SLC45A3, SLC5A11, SYNJ2, TENM2, TF, TMEM144, TNS1, TNS2, TNS3, TTLL11, TTLL7, UGT8, USP31, XYLT1, YPEL2, ZDHHC20, ZFYVE16
